Paper: PMC10886568
Gene lists read by software from the paper's tables and supplementary files (Rummagene). Names were converted to human gene symbols, whatever the organism studied; row order is not kept.

Column: biomolecules-14-00140.nxml-Table_1-Class
Genes (7): HDAC10, HDAC2, HDAC3, HDAC5, HDAC7, HDAC8, HDAC9
